Gene lists read by software from the paper's tables and supplementary files (Rummagene). Names were converted to human gene symbols, whatever the organism studied; row order is not kept.

Genes (10): GGT1, GUCY2C, GCA, QPCT, GGCT, GAA, GCG, GLS, GLYAT, ITGA2B
Column: 11071_2021_Article_6836.nxml--Unnamed_15
Caption: \setlength{\oddsidemargin}{-69pt} \begin{document}$$\left\{ S^1,S^2,S^3\right\} $$\end{document}S1,S2,S3 and obtain the statistics listed in Tables 2, 3 and **4**  Statistics of 3-tuples of symbols in the \documentclass[12pt]{minimal} \usepackage{amsmath} \usepackage{wasysym} \usepackage{amsfonts} \usepackage{amssymb} \usepackage{amsbsy} \usepackage{mathrsfs} \usepackage{upgreek} \setlength{\oddsidemargin}{-69pt} \begin{document}$$N=307$$\end{document}N=307 GSGAAGACGATGAGGCAGCCGCTGCGGTAGTCGTTGTGGGAGGCGGTGGGother

Paper: PMC8391012
